Gene lists read by software from the paper's tables and supplementary files (Rummagene). Names were converted to human gene symbols, whatever the organism studied; row order is not kept.

Genes (29): PCDH20, LPL, VEGFD, NCAM1, HS6ST3, PKD1L2, ANGPTL7, BCHE, PLIN4, DCAF12L1, SCN7A, CXXC4, MYOC, APOD, MYOT, CADM3, NTNG1, PLIN5, RERGL, S100B, PNLIPRP3, CCBE1, RSPO3, PWWP3B, FBXO40, CTSG, GPM6A, CTNND2, GREM2
Column: IJN2013-980923.nxml--Gene_symbol
Caption: The cDNA microarray analysis revealed that **3**  Genes significantly downregulated in the remodeled vein compared to the control vein (top 30)MYOCGPM6APNLIPRP3PKD1L2GREM2NTNG1S100BAPODSCN7ACADM3CTSGNCAM1DCAF12L1FBXO40CCBE1MUM1L1BCHECXXC4PCDH20RERGLHS6ST3LPLCTNND2FIGFMYOTANGPTL7PLIN5RSPO3PLIN4

Paper: PMC3655589
